Gene lists read by software from the paper's tables and supplementary files (Rummagene). Names were converted to human gene symbols, whatever the organism studied; row order is not kept.

Genes (354): ABCB10, ABCE1, ABI1, ABLIM1, ABLIM2, ABLIM3, ACRV1, ACSM3, ADCK5, ADRA1D, AFTPH, AGFG2, AGPAT2, AMPH, ANKRD23, ANKRD27, ANKRD31, ANKRD61, ANOS1, AP1M1, AP3S2, ARHGAP9, ARRDC4, ASCC2, ASCC3, ATOSB, ATP6AP1, ATP6AP2, ATP6V0A1, ATP6V0B, ATP6V0C, ATP6V0D1, ATP6V1A, ATP6V1B1, ATP6V1B2, ATP6V1C1, ATP6V1D, ATP6V1E1, ATP6V1H, ATXN7L3, B3GLCT, B4GALT1, B4GALT7, BAZ1B, BCAP31, BCKDHA, BEAN1, BICC1, CACNA1A, CALCB, CATSPERH, CBLL1, CCDC125, CD248, CDK15, CEACAM6, CELF5, CFAP43, CFHR5, CHML, CILP, CITED2, CLEC4A, CLEC4C, CLEC7A, CLIC1, CLK1, CNP, CNTN3, COG4, COG8, COIL, COL6A5, COP1, CORO1B, CRTC3, CSNK2A1, CST1, CST3, CST5, CTSE, DAG1, DDOST, DDX28, DDX3X, DDX42, DEFB118, DEFB129, DERL2, DHX15, DHX40, DIPK2A, DMRTC2, DQX1, DYNC2I2, EBF2, ELMOD1, EMC1, EMC2, EMC3, EMC4, EMC6, EMC7, ESPN, EXOSC9, EXT1, EXT2, EXTL3, FAM234A, FBF1, FBN3, FHAD1, FIBCD1, FOXP4, FRMD8, FUT4, GAB1, GAB3, GAL3ST2, GFER, GIMD1, GLCCI1, GRK6, GRM2, GSC, HAPLN2, HERC1, HOXC12, HOXC5, HSPA13, IER2, IL4I1, ITIH5, KCNH3, KCNK6, KIF17, KIF1A, KLHL1, LACRT, LAS1L, LDB1, LDB2, LENEP, LEPROT, LEUTX, LSM8, LXN, LY6E, LYSMD3, MAGEB5, MAGT1, MAP2K7, MATN4, MBL2, MCMBP, MEGF8, MIDN, MMGT1, MSMO1, MT2A, MYOZ1, NDFIP1, NDST1, NHERF2, NIPA2, NKD1, NOL12, NOP56, NRSN1, NSFL1C, NUMBL, OST4, OSTC, OTUB2, OTUD5, PABPC4L, PAK1, PAPSS1, PCDHB13, PCDHB5, PCDHB8, PCDHGA10, PCDHGA9, PCP2, PCP4, PDE3B, PDZD7, PGLYRP3, PHKA1, PIAS2, PITPNM2, PKD1L3, PLA2G2F, PLA2G4D, PLEKHA4, PLK4, PLVAP, POC1A, POC1B, PSCA, PSMF1, PSORS1C2, PTGES2, PTK2B, PXN, RAB33B, RAB34, RAB3D, RAB5A, RABGEF1, RAD51, RASSF1, RBFA, RBM20, RBM22, RBM5, RBPMS, RIMS4, RLBP1, RNASEK, RNF123, RNF144B, RNF44, RNPEPL1, RPN2, RPS6KL1, RSPO3, RTBDN, RUSC2, RYBP, SAMD8, SAP130, SAP18, SCFD1, SCGB1C1, SCIN, SCRN2, SCRT1, SEC61A1, SEC61B, SEC61G, SEC63, SEL1L, SEPTIN4, SEPTIN5, SERP1, SFXN2, SH3GLB2, SH3TC2, SHC1, SHC2, SHD, SIRPA, SKIC3, SLC35B2, SLC39A11, SLC39A9, SLCO5A1, SOCS3, SOX13, SP100, SP6, SPANXB1, SPATS2, SPCS1, SPCS3, SPDYA, SPON1, SPTLC1, SRD5A2, SRPRB, SSR1, SSR2, SSR3, ST8SIA1, STARD7, STAT3, STK3, STK31, STK33, STK39, STT3A, STT3B, SUDS3, SUPT20HL2, SVEP1, SYMPK, SYNJ2BP, SYT8, SYVN1, TACC3, TBC1D9, TDRD1, TEAD1, TEAD3, TESK1, TGFBR1, THAP7, TM9SF2, TM9SF4, TMBIM1, TMEM17, TMEM37, TNFSF13B, TNPO2, TNS4, TONSL, TRAK1, TRAPPC1, TRHDE, TRIM63, TRPM3, TRPV2, TSC22D1, TSEN15, TSGA10IP, TTC33, TTC7A, TTC9, TUBA1A, UBE2I, UBE2J1, UBE3A, UBXN10, UFD1, UGT2B10, UHRF1, UPK3B, USP11, USP16, USP17L7, USP6, VMA12, VMA21, VPS11, WDR18, WDR20, WDR26, WDR7, WDR77, XAB2, XYLB, YAP1, YTHDF2, ZAN, ZAP70, ZC3H15, ZFHX3, ZNF214, ZNF322, ZNF366, ZNF598, ZNF608, ZSCAN26
Column: 12864_2022_9013_MOESM7_ESM.xlsx-Flavivirus-Gene
Caption: manually from publicly available data as previously described [14] and are listed in Table S**6**  Additional file 7: Table S6. Host-dependency factors

Genes (922): A4GALT, AACS, AARS1, ABCG1, ABL2, ACADSB, ACTB, ACTC1, ACTL7A, ACVR2A, ADAM30, ADAMTS2, ADAMTSL4, ADCY1, ADGRD1, ADRA1B, AFF2, AFG2B, AFG3L2, AGFG2, AGTRAP, AHSA1, AIG1, AJAP1, AKAP13, AKT1, ALDH8A1, ALG2, ALG3, ALG5, ALK, ALPK2, ANAPC2, ANKLE2, ANKRD45, ANKRD7, ANPEP, ANXA4, ANXA8, ANXA8L1, APC2, APOA1, APOB, APOBR, APP, APTX, AQP4, ARAF, ARAP1, ARCN1, ARMC2, ASPHD1, ASTE1, ATF1, ATF3, ATG101, ATP6AP1, ATP6AP2, ATP6V0A1, ATP6V0B, ATP6V0C, ATP6V0D1, ATP6V1A, ATP6V1B2, ATP6V1C1, ATP6V1D, ATP6V1E1, ATP6V1F, ATP6V1G1, ATP6V1H, ATP7B, B3GAT1, B4GALNT4, BCL2A1, BCL3, BCL6, BCL9L, BEND2, BET1, BICC1, BLM, BMPR1B, BMX, BNC2, BNIP3L, BORA, BRF2, BRWD3, BTRC, C16orf86, C16orf90, C1QTNF9B, C1orf159, C2CD4C, C2orf42, C4orf17, C6orf15, C8orf33, CACNG4, CAD, CAMK2B, CANT1, CAPN6, CARF, CASQ2, CAV1, CBLL1, CBX6, CCDC102B, CCDC157, CCDC169, CCDC51, CCDC92, CCL13, CCL3L1, CCL3L3, CCN2, CCT4, CCT6B, CD109, CD22, CD226, CD81, CD8B, CDC42BPA, CDC42BPB, CDH10, CDHR2, CDK1, CDK10, CDK20, CDK4, CDKL1, CDKL5, CEP350, CFLAR, CGA, CGB1, CHAF1A, CHD8, CHKA, CHMP6, CHSY1, CIC, CIT, CLEC14A, CLIC2, CLK1, CLK3, CLOCK, CLSTN1, CMAS, CMC4, CMTR1, CNIH3, COG1, COG2, COG3, COG4, COG8, COL15A1, COL27A1, COL2A1, COMMD6, COMMD7, COPA, COPB2, COPG1, COQ8A, COX5A, CPA6, CPLANE1, CPS1, CREB1, CREB3L1, CRHR1, CRTC1, CRYZL1, CS, CSE1L, CSGALNACT2, CSMD3, CSNK1G2, CTNNA2, CTSG, CTSW, CXADR, CXCL2, CXCL5, CYB561A3, DAD1, DAPK2, DAPK3, DBR1, DCAF8, DCLK1, DCLK2, DCUN1D4, DEFB127, DEFB128, DHCR7, DHX38, DIO1, DIP2C, DIS3L, DLG5, DNAAF19, DNAAF3, DNAH2, DNAJB7, DNAJC16, DNASE1L3, DOCK8, DOK5, DORIP1, DPAGT1, DPM2, DPYSL2, DRC9, DSP, DTD1, DTX2, DUSP10, DUSP12, DUSP29, DUSP3, DYNC2I2, DYRK1A, DYRK1B, EBF3, EDF1, EEF2, EIF2AK2, EIF2B4, EMC6, EMP2, EMX1, ENG, ENTPD8, ENY2, EP400, EPHA7, EPHB2, EPHB4, EPS8L3, ERN2, ERP29, ESRP1, EXOC2, EXOC3, EXOC4, EZH1, F13A1, F7, FAM131B, FAM135A, FAM167A, FAM170B, FAM171A2, FAM185A, FAM216A, FAM217A, FAM234B, FAM25A, FASTKD2, FBXO31, FBXO44, FCHSD2, FDCSP, FER, FGF6, FGFR1, FGFR2, FGFR4, FHDC1, FHIT, FKBP8, FLRT2, FLT3, FLT4, FMNL3, FNDC8, FNTB, FOLH1, FOLR1, FOXI2, FOXK1, FOXO3, FOXQ1, FPR1, FRK, FRMPD1, FSCN1, FSD2, FST, FURIN, G3BP2, G6PC3, G6PD, GABBR1, GABRG2, GADD45A, GAK, GALNT17, GANAB, GATM, GCNA, GDF11, GGPS1, GJA8, GK5, GLIPR1, GLRA3, GNE, GOLGB1, GOPC, GOSR2, GP1BB, GPR62, GRAMD2A, GRID2IP, GRK3, GRK5, GRK6, GRM8, GSK3B, GSR, GTF2A1L, GTF2H2C_2, H3-4, H4C1, H4C7, H4C8, HACD4, HADH, HAND2, HAPSTR1, HARS2, HAUS8, HCFC1R1, HECTD1, HECTD2, HEMK1, HERC6, HIPK1, HIPK2, HIPK3, HNF1A, HRAS, HS3ST6, HSD11B1L, HSDL2, HSP90AA1, HSPA1L, HTR2A, HTR2C, HUNK, IER2, IFIT1, IFNL4, IGDCC4, IGF2BP1, IGFN1, IGSF1, IGSF5, IKBKE, IL13, IL17RA, IL3, IL36G, IL5RA, IL9R, INSIG1, IQCB1, IQCF5, IQUB, IRAK3, IRX3, ITGA11, ITGA2B, ITGA3, ITGA4, JAG1, JAK2, JARID2, JDP2, JTB, JUN, KANK1, KCNB2, KCNH7, KCNJ11, KCNJ3, KCNJ6, KCNK12, KCNK5, KCNMA1, KCNV1, KHDRBS1, KHSRP, KIAA1328, KISS1, KLC4, KLHDC7A, KLHDC7B, KLHL10, KLHL8, KLK9, KPNA7, KPNB1, KRAS, KRTAP1-4, KRTAP6-3, KRTAP9-7, KSR2, KYNU, LAIR2, LCE1E, LCE3A, LCE4A, LEMD1, LEMD2, LEPROTL1, LGI3, LHFPL1, LIG3, LIMK1, LIMS3, LLGL1, LLPH, LMTK1, LOC441239, LONRF3, LOX, LRFN4, LRIT1, LRRC8A, LRRC8C, LRRK1, LTK, LY86, LYPLA2, LZIC, MACF1, MAGEF1, MAP1LC3C, MAP2K2, MAP2K3, MAP2K4, MAP2K5, MAP3K11, MAP3K12, MAP4K4, MAPK1, MAPK11, MAPK1IP1L, MAPK8, MARCHF2, MARK2, MATCAP1, MBD3L1, MBTPS1, MCF2L, MCM3AP, MCRIP1, MDM2, MED12, MED18, MED23, MIB1, MICOS13, MID1IP1, MIEF2, MIGA1, MINK1, MIPEP, MMGT1, MMP24, MMS22L, MND1, MORN3, MRPL16, MSANTD4, MSL2, MSX1, MT1M, MTOR, MYH9, MYLK4, NAA35, NADK, NAGK, NAGPA, NCBP2, NCBP3, NCF1, NEIL1, NEK6, NEUROD2, NFAT5, NFE2L3, NKAIN1, NKAPL, NLGN4X, NMBR, NOMO1, NOMO2, NOMO3, NPDC1, NPY1R, NRBP1, NSF, NSUN3, NTN4, NTRK1, NTRK2, NTSR1, NUDCD3, NUDT16, NUDT21, NUP153, NUP214, NUP85, NXF1, NXN, NXT2, OCIAD2, ONECUT2, OPALIN, OR10G2, OR10H4, OR14C36, OR2A5, OR2AP1, OR2J3, OR2T1, OR2T2, OR2T8, OR4K13, OR4M1, OR51B6, OR51T1, OR5AU1, OR6M1, OR8D2, OR9I1, OR9K2, ORMDL2, OSBPL10, OSBPL6, OSER1, OSMR, OTUD1, OXSR1, P2RX2, PACSIN1, PACSIN2, PAF1, PAK1, PAK2, PAK3, PAK4, PAK6, PALM2AKAP2, PANK4, PARP10, PAXBP1, PBK, PCCB, PCDHB11, PCDHB3, PCDHGA1, PCDHGA10, PCDHGA5, PCDHGA9, PCID2, PCLAF, PCP4, PCSK7, PDCD2, PDE1B, PDGFC, PDK3, PGAM2, PHF2, PHLDA2, PIAS3, PIGN, PIK3R4, PIP5K1C, PIWIL3, PKD1, PKD1L3, PLA2G10, PLAAT2, PLAC8L1, PLBD2, PLEK, PLEKHB1, PLIN4, PLK3, PLK4, PLLP, PLPBP, PLPPR2, PNPLA8, POC1A, POGLUT1, POLA1, POLD4, POLDIP2, POLE2, POLM, POLR1B, POLR1F, POLR1G, POLR3A, POLR3H, POMK, POP7, POTEB, PPIC, PPIF, PPP1R12C, PPP1R14B, PPP1R14D, PPP5C, PRAC1, PRDM11, PREB, PRICKLE3, PRKACA, PRKAG2, PRKCD, PRKCI, PRKCZ, PRKG1, PRKN, PROKR2, PRPH2, PRR14L, PRR5, PRR5-ARHGAP8, PRR5L, PRR7, PRR9, PRSS35, PRY, PRY2, PSENEN, PSG11, PSMB9, PSMD1, PSMG2, PTAR1, PTMA, PTPMT1, PTPRM, PTPRN, PTPRR, PTS, PZP, RAB11B, RAB17, RAB26, RABEP1, RABGGTA, RABGGTB, RACGAP1, RAD54L, RAMAC, RARS2, RASGEF1B, RBCK1, RBM44, RBM47, RBM5, RBMS1, RCC1, RECQL4, REXO1, REXO2, RGS13, RING1, RIPOR3, RIT2, RNASEK, RNF10, ROCK1, ROGDI, ROR2, RPL41, RPL6, RPLP0, RPN1, RPN2, RPRD1A, RPS10, RPS20, RPS6KA2, RPUSD1, RRP12, S100A10, S100A2, S100Z, S1PR5, SAA2-SAA4, SACK1G, SAE1, SART3, SCAI, SCAP, SCFD1, SCN3A, SCN8A, SCNN1G, SCRT1, SDCCAG8, SDR39U1, SEC13, SEC16A, SELPLG, SERPINA7, SERPINF1, SETD4, SEZ6L, SF3A1, SFMBT1, SFPQ, SFSWAP, SGCA, SGK1, SHC3, SHISA2, SHISA3, SIAH2, SIGMAR1, SIRT6, SIX2, SLC10A3, SLC10A5, SLC15A4, SLC1A7, SLC25A27, SLC25A30, SLC26A11, SLC27A2, SLC30A7, SLC35A1, SLC35A2, SLC39A7, SLC48A1, SLC49A4, SLC6A19, SLC9B2, SLFNL1, SMARCB1, SMARCD3, SMG1, SMIM18, SMR3A, SNCB, SNRNP70, SNRPA1, SNU13, SNX18, SNX21, SOCS3, SPATA31A3, SPCS3, SPIN2A, SPIN2B, SQOR, SRP14, SRP19, SRP54, SRP9, SRPRB, SRRT, ST3GAL4, ST6GALNAC6, STAT3, STK31, STK39, STX10, STX1B, STX5, STXBP4, SUMO1, SUMO2, SUMO4, SUPT20H, SYCE2, SYNGAP1, SYS1, SYT15, TAF1A, TANK, TAOK1, TAS2R9, TASL, TBC1D1, TBC1D28, TBCA, TBK1, TBP, TBX18, TCHP, TEAD3, THEM4, THYN1, TLCD3A, TM2D3, TMED9, TMEFF1, TMEM176A, TMEM18, TMEM235, TMEM258, TMEM38A, TMEM71, TMF1, TMPRSS11F, TMTC4, TNK2, TNPO3, TNRC6B, TOP1MT, TOP2A, TPCN1, TPR, TPT1, TRAPPC1, TRAPPC11, TRAPPC3, TRAPPC4, TRAPPC5, TRAPPC8, TRDMT1, TRIM23, TRIM28, TRIM35, TRIM49, TRIM6, TRIM6-TRIM34, TRIM77, TRMT5, TRPV2, TRPV3, TSFM, TSPAN16, TSPAN7, TSPOAP1, TSSK1B, TTC27, TUBAL3, TUBB, TUBB3, TUBGCP2, TXK, TXNDC11, UBE2J2, UBE3C, UBQLN4, UBR4, UBXN10, UBXN7, UIMC1, UNC50, UNCX, UPF3B, UPK3BL1, UQCR11, USB1, USE1, USH1G, USP17L10, USP46, VAV3, VCF2, VEGFB, VHL, VMA12, VMA21, VMA22, VPS11, VPS13D, VPS16, VPS54, VPS8, VWA8, WDR18, WDR54, WDR7, XKR8, XYLT1, YKT6, YPEL2, YTHDF2, ZFAND2B, ZFAT, ZFYVE27, ZG16B, ZKSCAN3, ZNF23, ZNF280B, ZNF287, ZNF334, ZNF417, ZNF436, ZNF445, ZNF471, ZNF484, ZNF510, ZNF616, ZNF667, ZNF705B, ZNF8, ZNF805, ZNF862, ZNF875, ZSCAN20
Column: 12864_2022_9013_MOESM7_ESM.xlsx-Influenza-Gene
Caption: manually from publicly available data as previously described [14] and are listed in Table S**6**  Additional file 7: Table S6. Host-dependency factors

Genes (378): ABCC11, ABHD12, ACBD5, ACE2, ACP5, ACSL4, ACTR2, ACTR3, ACVR1, ACVR1B, ADAM30, ADORA1, AGPS, AHCYL1, ALG1, AMHR2, AMOT, ANPEP, AOC3, AP1G2, ARF5, ARID1A, ARPC2, ARPC3, ARPC4, ARPC4-TTLL3, ASCC3, ASXL1, ATG4B, ATL1, ATM, ATP6AP1, ATP6AP2, ATP6V0B, ATP6V0C, ATP6V0D1, ATP6V1A, ATP6V1B2, ATP6V1C1, ATP6V1E1, ATP6V1G1, ATP6V1H, AURKAIP1, B3GALT6, B3GAT3, B4GALT7, BAP1, BBOF1, BCO1, BCORL1, BMP7, C11orf96, C1QTNF9B, C1orf174, C20orf202, CAB39, CAMLG, CAPSL, CC2D2B, CCDC22, CCDC25, CCDC74A, CCDC77, CCDC93, CCZ1B, CDC50A, CDH22, CDK7, CENPW, CEP128, CEP350, CHD6, CHST10, CNOT4, CNTN4, COG2, COG3, COG4, COG7, COG8, COL11A1, COMMD10, COMMD2, COMMD3, COMMD3-BMI1, COMMD4, COMMD5, COMMD7, COMMD8, COTL1, CPLANE2, CPVL, CRB3, CREBBP, CSN3, CSNK2B, CTSL, CTU1, CUL4A, CYB5R4, CYBC1, CYS1, CYYR1, DCAF17, DCPS, DDX1, DHCR7, DHX29, DHX36, DNM2, DPF2, DPM3, DSTYK, DTD1, DYNC1LI2, DYRK1A, EGR1, EIF3C, EIF3CL, EIF4A3, EIF4G2, ELOA, ELP3, EMC8, EP300, ERMP1, ESR1, ETV1, EXOC1, EXOC2, EXOC6, EXOC8, EXT1, EXT2, EXTL3, FAM229A, FASTKD1, FDPS, FGB, FIRRM, FNTB, FUNDC2, GABBR1, GABRR3, GDF1, GDI2, GLMN, GLUD1, GPRC5D, GRTP1, GYPA, GZF1, H2AZ1, H3-3B, H3-5, HAL, HAT1, HDAC9, HEMK2, HIRA, HMGB1, HROB, HS2ST1, HSD17B12, ID3, IER5L, IFTAP, IL17D, ITFG1, ITGB6, JMJD6, KCNH3, KCNIP2, KCNK18, KDM2B, KDM6A, KEAP1, KISS1, KMT2D, KRT19, LCMT1, LDB1, LIN54, LRIT3, LRRC71, MAPK4, MAPKAPK3, MBTPS1, MBTPS2, MDFI, MED15, MED23, MED24, MGAT1, MMS19, MRE11, MRPL11, MRPL21, MRPL32, MRPS18A, MRPS27, MRPS33, MYCL, MYOCD, NAA40, NDST1, NECTIN3, NF2, NPC1, NPC2, NR2C1, NR2F6, NSMCE2, NSMCE4A, NUFIP1, ORC4, OSBPL8, OSBPL9, OTUD6B, PCBD1, PCDH19, PCGF1, PCSK6, PCYT2, PDAP1, PDK1, PDP2, PDS5B, PDSS2, PECAM1, PGBD4, PHC3, PHF6, PHIP, PHLDA3, PI4KB, PIGM, PIK3C3, PIK3R4, PINK1, PKMYT1, PLIN2, PMPCA, POLE2, POP1, POP5, PPID, PPIL1, PPP1R15B, PPP2R1A, PPP3CA, PPP4R3B, PRAME, PRDX1, PRR15, PSMB7, PTDSS1, PTGES3L, PTPN23, PYROXD1, RAB6A, RAB7A, RAC1, RAD23B, RAD54L2, RAET1G, RALA, RASL10A, RGP1, RHBDD3, RIC1, RING1, RMC1, RNF4, RPL19, RPS11, RREB1, RTCB, RYBP, SALL2, SAMD15, SARS2, SAV1, SCAP, SCML2, SELENOI, SENP6, SERPINA11, SERTAD4, SFN, SFT2D1, SH3YL1, SHTN1, SIAH1, SIK1, SLC22A2, SLC35B2, SLC4A4, SLC5A7, SLFNL1, SLTM, SMAD3, SMAD4, SMAD5, SMAD9, SMARCA4, SMARCB1, SMARCC1, SMARCC2, SMARCD2, SMARCE1, SMG5, SNX27, SOSTDC1, SP1, SPEN, SPTY2D1, SREBF2, SRPK1, SRRD, SRSF1, STK11, SUV39H2, TADA1, TAF1B, TAF5L, TAF6L, TAS2R41, TECRL, TFE3, TFG, THAP7, THBS4, TM6SF1, TMEM106B, TMEM176A, TMEM41B, TMX3, TNIP3, TOM1, TOR1AIP1, TPPP3, TPRG1, TPT1, TRAF3, TRIM28, TRMT6, TRMT61A, TSFM, TUBE1, UBE3D, UBXN7, UGDH, UPF2, USP33, UVRAG, VAC14, VMA12, VMA22, VPS13A, VPS26A, VPS29, VPS35, WASHC3, WASHC4, WASHC5, WDR55, WDR73, WDR81, WDR91, XYLT2, ZBTB32, ZC3H15, ZEB2, ZFYVE26, ZMIZ1, ZNF628, ZNF777
Column: 12864_2022_9013_MOESM7_ESM.xlsx-SARS-CoV-2-Gene
Caption: manually from publicly available data as previously described [14] and are listed in Table S**6**  Additional file 7: Table S6. Host-dependency factors

Genes (338): A4GALT, AARS1, ABTB2, ADAM10, AHCTF1, AHNAK2, AHRR, AKAP13, AKT1, ALCAM, ANAPC2, AP2M1, APOB, ARF1, ARHGAP32, ARHGEF12, ASCC3, ATG12, ATP5F1B, ATXN2, BAG6, BAHD1, BCLAF1, BCR, BICD2, BLK, BMP1, BRCA1, CAD, CAV2, CCAR1, CCDC134, CCR5, CD4, CDC40, CDC42EP3, CFLAR, CLNS1A, CLOCK, CLTA, COG2, COG3, COL5A1, COMMD3, CR2, CRTC2, CRYAB, CSRNP1, CTDP1, CXCR4, CYCS, DAP3, DAZAP2, DCBLD1, DDOST, DDX23, DDX3X, DNAJB1, DNM2, DOK6, DPP4, DRAP1, DYNC1H1, EGF, EGFR, EIF2B5, EIF3H, EIF4A2, ELOA, ELOC, EPS8, ERCC1, ERCC3, ERCC5, ERP27, ETF1, ETHE1, EXOSC10, EXOSC3, EXOSC5, F2, FAM8A1, FBXW11, FHL3, FNTA, FXR1, G3BP1, GABARAP, GABARAPL2, GANAB, GATA2, GORASP2, GOSR2, GRIA2, GRK2, GTF2A1, GTF2F1, GTF2H1, GTF2H2, GTF3C3, HDAC1, HES1, HIP1R, HLA-DOA, HMGB1, HNRNPF, HNRNPH1, HNRNPU, HTATSF1, HUWE1, IFI6, IFNLR1, IKBKG, IL7R, IRF8, ISG15, ITGA1, KBTBD7, KCNIP3, KCTD14, KHDRBS1, KHDRBS3, KIF17, KIF2B, KPNB1, LAG3, LAMTOR5, LAPTM5, LARS1, LCP2, LPAR2, LPL, LRIF1, LSM3, MAGEA6, MAP3K14, MAP3K7, MAP4, MARK1, MECOM, MED12, MED14, MED15, MED17, MED19, MED20, MED26, MED27, MED28, MED31, MED4, MED6, MED7, MED8, MIDN, MRC2, MRE11, MRPL23, MRPS12, MYC, MYD88, NCAM1, NCOA6, NCOR2, NDFIP1, NDN, NDUFA10, NDUFA6, NDUFB7, NDUFS3, NDUFS6, NDUFS7, NEDD4, NEK9, NF2, NFIX, NFKB1, NGEF, NIPSNAP2, NKTR, NR0B2, NRBP1, NUMBL, NUP107, NUP133, NUP153, NUP155, NUP160, NUP214, NUP50, NUP62, NUP85, NUP98, NXF1, PDIA3, PER3, PFKL, PFKM, PGM1, PHF12, PHLDB1, PI4KA, PKN2, PLK1, PMAIP1, PMM1, POLE, POLR1E, POLR1H, POLR2A, POLR2C, POLR2H, POLR2I, POLR2J, POLR2K, POLR2L, POLR3F, PPIB, PRCC, PRKCH, PRPF6, PRPF8, PSEN2, PSMA1, PSMA2, PSMA3, PSMA5, PSMA7, PSMB6, PSMC3, PSMC4, PSMC5, PSMD12, PSMD4, PSMD6, PSME2, PTGES3, PTMA, PTPRJ, PTPRN2, PURA, PXK, RAB1B, RAB2A, RAB6A, RAB8A, RAD21, RAD23A, RALB, RALBP1, RANBP2, RAP1B, RAPGEF1, RB1CC1, RBCK1, RBM5, RBM7, RELA, RHOD, RNF10, RNF5, RNPS1, RPL10A, RPL12, RPL18, RSL1D1, RUSC2, S100A1, SCAF1, SCFD1, SDC1, SDF4, SEC62, SERPINB6, SF3A1, SF3B1, SF3B2, SFRP1, SIGLEC1, SLC35B2, SMURF1, SNRPA, SNRPA1, SNRPD3, SNW1, SPEN, SPG7, SPTAN1, SPTBN1, SRRT, SRSF2, SRSF6, STIP1, STX5, SUMO2, TAGLN2, TAOK1, TBL1X, TFE3, TIAM2, TLE5, TLR2, TMED2, TMEM41B, TNFSF11, TNK1, TOM1, TPST2, TPT1, TUBA8, UBE2B, UBE2C, UBE2E1, UBE2L3, UBE2Z, UBQLN2, UBQLN4, UBR5, UGT1A6, UMPS, UPF3B, UQCRC1, UQCRFS1, USP18, VDR, VWF, WBP4, WNK1, WNT1, XAB2, XIAP, XPO1, YARS1, YBX1, ZEB2, ZNF512B, ZNFX1, ZNRF2
Column: 12864_2022_9013_MOESM7_ESM.xlsx-HIV-Gene
Caption: manually from publicly available data as previously described [14] and are listed in Table S**6**  Additional file 7: Table S6. Host-dependency factors

Genes (143): AHR, AIRE, ARID2, ARID5A, ARNT, BACH2, BARX1, BATF, BATF2, BATF3, BCL11B, BCL6, BCL6B, CEBPA, CEBPG, CREB1, CREB3, EGR1, EGR3, ELF1, ELF4, ESR1, ESRRA, ETS1, ETV2, ETV6, FOS, FOXC1, FOXE1, FOXF1, FOXJ1, FOXL1, FOXN1, FOXO3, FOXP1, GABPA, GATA2, GATA3, GATA6, GFI1, GFI1B, HAND2, HES1, HES5, HIF1A, HLX, HOXA3, HOXA5, HOXA7, HOXB3, HOXB4, HOXB6, HOXB7, HOXB8, IKZF1, IKZF3, IRF2, IRF3, IRF4, IRF5, IRF6, JUN, JUNB, KAT7, KLF1, KLF10, KLF13, KLF6, L3MBTL1, LYL1, MAFB, MECOM, MEF2C, MEIS1, MEIS2, MEOX1, MIXL1, MYC, NKX2-3, NKX2-5, NKX3-2, NR1D1, NR4A3, ONECUT1, PATZ1, PAX1, PAX5, PBX1, PKNOX1, POU4F1, PPARG, PRDM1, PURA, PURB, RARA, RARG, RBPJ, RELA, RFX1, RORA, RORC, RUNX2, SIX1, SIX4, SMAD3, SNAI2, SOX12, SOX13, SOX4, SP100, SP3, SPI1, STAT1, STAT2, STAT3, TBX1, TBX21, TCF12, TCF15, TCF21, TCF7, TFE3, TFEB, THRA, TP53, YY1, ZBTB1, ZBTB24, ZBTB46, ZBTB7A, ZBTB7B, ZC3H8, ZFAT, ZFPM1, ZNF16, ZNF160, ZNF175, ZNF3, ZNF335, ZNF580, ZNF675, ZNF683, ZNF784
Column: 12864_2022_9013_MOESM5_ESM.xlsx-viper-agg-Regulon
Caption: active in PAF1 KO compared to ncgRNA across all immune stimuli (Fig. 7A, Table S**4**)  Additional file 5: Table S4. Known regulon analysis

Genes (108): AHR, ARID5B, ARNT, ATF6, BACH1, BACH2, BPTF, CCDC6, CDC5L, CEBPA, CEBPB, CREB1, DDIT3, EGR1, EGR2, EGR3, EGR4, ELK1, EN1, FOXA2, FOXC1, FOXD1, FOXD3, FOXF2, FOXI1, FOXJ2, FOXL1, FOXO1, FOXO3, FOXO4, FOXQ1, GATA1, GATA2, GATA3, GATA6, GFI1, GTF3A, HLF, HMX1, HNF1A, HNF4A, HOXA3, HSF1, HSF2, IKZF1, IRF1, IRF2, IRF7, JUN, KLF12, LHX3, MAX, MECOM, MEF2A, MEIS1, MSX1, MYB, MYCN, MYOD1, MZF1, NF1, NFE2, NFE2L1, NFIL3, NKX3-1, NR6A1, PATZ1, PAX2, PAX3, PAX4, PAX5, PAX6, PBX1, PLXNA2, POU3F2, POU6F1, PPARA, PPARG, REL, REPIN1, REST, RFX1, RREB1, RUNX1, SOAT1, SOX5, SOX9, SP1, SPZ1, SREBF1, SRF, SRY, STAT1, STAT3, STAT5A, STAT5B, TBP, TCF3, TLX2, TP53, VSX2, XBP1, YY1, ZBTB6, ZEB1, ZIC1, ZIC2, ZIC3
Column: 12864_2022_9013_MOESM4_ESM.xlsx-A_Promoter_Motif_Enrich-Term
Caption: implicated in the innate immune response, including c-Rel, ATF2/c-Jun, RELA/NF-κB p65, IRF1, AP-1, and EGR**3**  Additional file 4: Table S3. Associated promoter and enhancer motifs

Genes (136): ADGRG1, AGR2, ALDH1A3, ALDH3A1, ALX1, ANKRD30A, ANXA10, APOC1, ARHGAP23, ARL4C, C4BPA, CA2, CAPG, CD55, CDH10, CDH19, CDH6, CDK14, CEACAM5, CEACAM6, CGAS, COL11A1, COL4A5, COL4A6, CPS1, CREB3L1, CRISPLD1, CYP1B1, DCDC1, DCLK1, DLC1, DSE, DUSP16, EFEMP1, EPB41L4A, EXPH5, FA2H, FAT3, FCGBP, FGFBP1, FN1, FRMD4B, FYN, GALNT5, GALNTL6, GRIN2B, HOXD11, HSPG2, IGFBP5, IL33, INHBB, IQGAP2, ITGB4, ITGBL1, KCNE4, KCNN4, KHDRBS3, KRT19, LAMC2, LDLRAD4, LHX8, LHX9, LIMCH1, LPAR1, LRRK1, LUM, MAL2, MECOM, MMD, MMP28, MPC1, MRC2, MSX2, MUC13, MUC5AC, MYOCD, NMNAT2, NPTX1, NT5E, NTRK3, NTS, P2RY6, PAF1, PALMD, PCDH1, PCDH17, PDE11A, PDE3A, PIP, PKIA, PLXNA2, PTGES, PTPRE, PXDN, RIMKLB, RSPO3, S100A13, SCEL, SERPINB7, SFRP4, SLC4A11, SLCO1A2, SLIT2, SNAP25, SNCA, SOX17, SOX6, SP140L, ST6GAL2, TBC1D2, TBX3, TC2N, TCEAL3, TCN1, TENM3, TFCP2L1, TGM2, TIMP4, TLR4, TMEM37, TMEM92, TMTC1, TNS4, TRPS1, TSPAN8, TXNIP, UGT2B7, UPK1B, VCAN, VEPH1, VSTM2L, ZFP30, ZNF160, ZNF185, ZNF569, ZNF570
Column: 12864_2022_9013_MOESM4_ESM.xlsx-B_Enhancer_Regions-Gene
Caption: implicated in the innate immune response, including c-Rel, ATF2/c-Jun, RELA/NF-κB p65, IRF1, AP-1, and EGR**3**  Additional file 4: Table S3. Associated promoter and enhancer motifs

Paper: PMC9713194
